Paper: PMC12496004
Gene lists read by software from the paper's tables and supplementary files (Rummagene). Names were converted to human gene symbols, whatever the organism studied; row order is not kept.

Column: IJC-157-2294-s004.xlsx-Sheet1-Unnamed_4
Genes (1243): SMARCA4, TSPAN31, ACVR1B, NPAT, HOXA13, SLC6A5, JUN, EML4, FAAP20, SLC45A3, MYCN, ABCA1, ELN, ARHGEF12, NCAM1, KMT2A, SLC67A1, PKHD1L1, ZDHHC6, TCF19, DPYD, PPP2R1A, NUP214, CERK, PGR, NONO, KRT17, LRRTM4, NCBP1, UTP23, MAP2, SYNE1, HSD3B2, YPEL4, TIPIN, H3-5, TP63, PRKCZ, RPL6, NRAS, HMGA2, KMT2C, C6orf118, CYP2D6, PRG4, PTK2B, CD44, BLM, CTCF, CDC73, BRD2, SETD2, ERCC4, CYP19A1, NKX2-1, SNCAIP, NME1, RAD54B, ELAC2, UQCC5, SRD5A2, NFE2L2, P2RY10, DDR1, HNRNPA2B1, SRSF2, CDK2, FNBP1, CDK4, CDK2AP2, NEUROD4, IL2, RARG, DLEC1, TFPT, SNX29, ARID4A, ACOT11, UGT1A3, TRIM33, SOX2, GNAQ, LDHAL6A, HTR1E, ERBB3, LAMA2, MN1, MECOM, TMEM127, ZNF668, PSMB5, EPHB2, ESR2, FSIP1, FUBP1, PAX2, HMGA1, CSF1R, GBP2, RPN1, THBS1, SRGAP1, TFE3, PSMB1, WAS, FHIT, HSD17B3, ERN2, RAD51B, GRIN3B, YES1, LRP5, TCF3, LRTOMT, HNF1A, CDH1, NOTCH2, CHIC2, HERPUD1, CHKB, CCND1, PGAP3, IRF4, NFIB, HSP90AA1, NACA, CREB3L2, AR, PARP1, NFE2L3, HMMR, XRCC3, TOP2A, MITF, DCAF12L1, MTUS2, PPP1R13L, ABCB1, NCOA4, HS3ST5, RUNDC3B, MAD2L1BP, HEY1, PRDM16, TIMM8B, RANBP17, RBM15, KIF17, HACD1, NRXN1, NAV3, EWSR1, KCNMB3, CD40LG, KALRN, AKAP9, AVPR1A, FSTL3, GRB2, EGFLAM, SYNE2, NUTM1, VEZF1, TSHR, BIRC3, MAPK8IP1, CDK12, FANCD2OS, TAF15, LTO1, RAP1GDS1, MLF1, SEPTIN9, GRM5, PTEN, PAX3, SGSM3, TMEM259, NTHL1, FOXP1, GPR101, HEBP1, SLPI, IGF2, TBC1D7, LAMA1, GATA3, RSPO1, TGFBR2, ASTN2, MYOCOS, PPM1D, RFC4, BCL2, NUMA1, GNAS, HNF1B, CDK7, BCL10, PLCG1, GRIA2, TYW1, CIITA, CLP1, GOPC, CD82, UVSSA, BRD3, ANAPC5, HOXD13, CERS2, USH2A, ZFP57, LRP1B, SMAD2, RNF207, CARM1, PRF1, PSMD1, MARCHF9, CA10, FGFR3, MYD88, DEXI, KAT2B, THUMPD3, CYBB, MAP7D3, DNMT3B, SDCCAG8, EPCAM, RASSF1, GAS2, FLNC, GRM8, CYP2A6, FOXG1, BCL3, TRIM27, FHL1, ZSCAN1, BRD3OS, DGKZ, PAK5, SSX1, MYB, CDKN2D, HCRTR2, RXRB, PDCD1LG2, UGT1A4, TCL1A, CDK6, LTBP2, ERCC5, ARHGAP44, HABP2, PML, METTL21A, TLX3, LMO2, RNASEL, PIK3R5, FKBP1B, MYH7, CSMD1, PIK3CB, ZNF521, RDH11, GBGT1, BIVM, PRKN, SS18, GPR139, ELK4, MUTYH, IL7R, HIP1, NLRP3, CHD5, TRIM32, MLH3, ING1, HOXC13, LPP, WDR36, BPIFB4, RARB, RHEB, TPO, TSHZ2, SARDH, CHAT, PAX7, INSR, ZIC4, CPXCR1, RHOA, ACSL6, NTRK2, FRYL, ETV4, TCEA1, TRRAP, MUC1, CNTNAP2, FUS, TBC1D7-LOC100130357, STAG2, ITSN1, INSRR, CCNB1IP1, MSN, RAD21, CARS1, MED12, PPOX, MEIKIN, CASP8, EPHB6, BUB1B-PAK6, NUTM2B, CNTRL, TAL2, H2BC12, SHH, RPS6KA1, EPHB4, GPR78, DCSTAMP, IFNG, TNFRSF14, POLR1G, PDGFRB, SDHAF2, EIF4A2, DUX4, CRLF2, EPHA6, NCOR1, TRIM24, PDSS1, PIK3R1, FOXA2, CREBBP, DDIT3, SPECC1, NUTM2A, ADAMTS16, KDM5A, PAX6, MSH6, RRM1, TET1, HTR2B, NR0B1, CBX3, DDX10, CCND2, AFF4, ELF3, BIRC5, PHF6, REST, ATG9B, STT3A, PDE4DIP, NXPH4, MXI1, ZNF232, CHRNA10, OLIG2, IL2RB, TAS2R38, IL1B, ABCG2, OMD, ZRSR2, BRCA2, PTCH1, SF3B1, ARID1B, CTNNA1, CDH18, AKT3, MNX1, IRS1, TNR, SH2D2A, ESR1, OPTN, AFF1, NDRG1, SLC30A4, ASPSCR1, CDH12, CBARP, AKT1, RUNX1T1, SLC34A2, SOX17, ERG, TTL, TSG101, HCN1, VTI1A, CYP2A7, SRSF3, RAB35, PALB2, ABCC3, CCND3, DNMT1, C11orf65, MKRN3, SYK, MST1R, ABCC5, SIN3A, TCF4, RAD54L, DMD, NLGN4X, KLLN, ZHX3, INPP4B, KDM5C, CDH9, SV2A, REL, TAF1, ARID2, MRE11, KCNB2, RAD51C, KCTD8, RXRA, CAMK1, CYP2C19, NADK2, POU2AF1, VPS52, POLE, BCHE, CYP2D7, ELF4, BUB1B, IGFBP3, FOLR1, KIF1B, RSPO2, CBLC, CREB1, PLPPR4, PTPN11, ERBB2, NTRK1, DNMT3A, PALLD, PGAP2, HOXA11, MSMB, TPM4, CUL4B, DERL3, BRAF, IL1RN, GJA8, RAVER2, LRRC41, MGST2, ETV5, CHEK2, TNK2, KNL1, HIPK2, DIS3L2, ETFRF1, LRRFIP2, PCSK7, AGAP2, TSC1, IL2RG, NF2, ELP4, STX11, PDGFRL, CSNK1G2, PPARGC1A, DCBLD1, EVI2B, RARA, HDGF, SIK2, DPYS, ABCC6, H2BC5, INSL3, MYT1L, ACVR2A, GATA2, CACNA1E, ARID1A, WIPF1, RIN3, NOTCH4, CRTC3, CEBPA, DGKI, PARP2, CCDC3, SLITRK1, SHC1, FH, ZIC1, SLC18A3, ZC3H12A, KL, ERCC1, UGT1A9, RFX5, XPO1, HOOK3, IFI16, U2AF1, SPTA1, USP6, C6, SLC39A12, CBR4, MC1R, GAB1, PIK3CA, MPRIP, TOE1, ZFHX3, XPA, CREB3L1, PLEKHB2, PRIM1, LHFPL6, ZMYM2, CCDC6, PIK3CD, ACSL3, GPHN, BIVM-ERCC5, DOCK3, NPAP1, SDHD, CNTN5, ROS1, SNAPC5, CD79B, EPO, RXRG, KDM1B, HTR2C, MTCP1, RAF1, NCOA2, SET, SKP2, NDUFA3, DGKG, PHOX2B, HGF, DCAF12L2, KDR, RAD51D, GAS7, SPRY2, BCL6, MYH9, SF3B2, LNX1, E2F1, TLX1, CHCHD7, RET, LTBP3, CBFA2T3, KMT2D, PLCB1, SMC1A, MAP3K8, DNTTIP1, MMP16, STIL, NOL4, MAML2, SLC31A1, TCF12, HSCB, TTC19, ADCY9, ORMDL1, ITPKA, DCLK1, RDH12, MPL, SRGAP3, RB1, COX6C, SLC60A1, SHOC2, KEAP1, STAMBPL1, BMPR1A, MLLT1, DDX6, MSH3, MIEN1, NFKB2, MAP2K4, FANCF, MLLT11, PAK6, TBX3, GARIN3, SCYL1, NSD3, STOML1, FANCD2, ELAC1, CNBP, SDHC, KAT6A, EGF, HECW1, GRIN2B, THBS3, RABEP1, SUZ12, DDI1, BLID, IL18BP, KIAA1549, BRD4, ERC1, H4C9, GRIK3, TNFAIP3, SLC12A9, FN1, RUNX1, CHEK1, GALNT12, SBDS, EXT2, ARID5A, FAS, LTBP1, TFRC, RNF43, EGR3, AXIN2, HSP90AB1, DDX60L, UGT3A2, POU5F1, FGFR2, EP400, POLD1, FOXC1, RNF139, SOCS1, FANCE, LCK, NBN, SUFU, TSHZ3, MAD1L1, GNA11, PRKCA, PRX, ZBTB16, LPAR6, SSX4, PCDH15, SPEN, TP53, PPARG, RMI2, POU6F2, HTR1A, PDXDC1, KAT6B, TAGLN, FLT1, HRAS, NPM1, CTNNB1, PHACTR1, ARID3B, HOXD10, BRIP1, P2RY8, AURKA, GPC4, LRRK2, ATIC, FBN2, SOCS2, NIN, HS3ST4, BRCA1, PHF3, RBM34, FOXO1, UGT1A7, CRTC1, POM121L12, PCBP1, IL2RA, MFSD11, CDKN2B, UGT1A8, PBX1, CDC26, NOTCH3, TAL1, AIP, BARD1, CCNE1, MAP2K1, JAK1, DLGAP2, ALDH2, TSC2, ARID5B, OMG, FLT4, GMPS, SS18L1, HOXA9, TADA3, DDX3X, TEK, GPSM3, PGBD3, RAD50, PIK3C3, PAX8, ARHGAP26, MED7, CBFB, SDHB, DDR2, LIFR, KIT, CDA, DAXX, ARNT, RALYL, MLLT3, TNN, HLA-A, ABCC2, NR3C1, MTX1, DIRAS3, PDPK1, MED13, DGKB, MLLT6, PREX1, PTCH2, MAP3K1, MALT1, C12orf43, DACH1, FOS, ALK, TBXT, CDH11, PDGFB, CBL, LRRC7, TCF7L2, C19orf25, IL1RAPL1, GLMN, KLC1, PRRX1, MINPP1, IL21R, PKD1, AJUBA, LAMP1, SEPTIN5, TNFRSF17, KCNC2, GOLGA4, WRN, GUCY1A2, ITK, ATG5, DHX8, CD74, TP73, FOXO4, RPS6KB1, SEMA5B, TRIM58, IGF2R, CPM, MLH1, BCR, IDH1, FAM20A, TRHDE, GNL3, FLT3, STAT1, NUP98, ZFPM2, TENT5C, SPRED1, LASP1, SLC22A2, UGT1A5, SNCG, EHBP1, CARS2, KLHL31, CCNH, DSC3, HOXC11, FASLG, PAX5, PLK1, NSD2, GSTM2, CMC4, ZMYND10, PYGO2, MYH11, PPP2R2B, TET2, PDGFRA, NF1, TERT, LTK, MYOC, CEP43, KIF19, DCAF4L2, INS-IGF2, CDKN1B, MAPK1, TBL1XR1, CDC42SE1, DDHD2, OGG1, PCNA, HEATR9, ERCC3, KRAS, GPC3, CDKN2C, MSH2, CDH6, MSI2, SLC22A1, MAPK3, KCNJ3, SP1, VPS13B, NCKIPSD, TNFRSF10B, DDX5, FSTL5, FIP1L1, FBXL7, FCRL4, EZH2, TLR4, CPSF7, HLF, ACTN2, AXIN1, GALNT3, CTNND2, ASTN1, TPR, NOS2, SLC8A1, ATF1, MAF, EPPK1, MRTFA, GFI1B, MKRN2, CDC42, STAT3, ERCC6, TPM3, FOXO3, CRMP1, CIC, TYK2, DIPK1A, ETV6, SMC3, ZNF331, PDGFA, ETV1, KDSR, NME1-NME2, FOXE1, ACAA1, ERCC2, CSPP1, KCNK12, BCL9, ABL2, CTNNA2, NUP88, CAV1, AMER1, BCL11A, CD274, CSMD3, LMO1, CHRM2, FCGR2C, SFPQ, RASA1, HDAC4, PLCG2, BAP1, MCL1, PRKDC, SOS1, ULK4, CRACD, SOX9, CRKL, ATM, TRIP11, HOXD11, OSMR, RICTOR, MAFB, SMAD3, PIK3R2, ANGPTL7, GSX1, PBRM1, DCC, DICER1, LCP1, PTK2, MARS1, POLQ, DSCAM, NTRK3, AFF3, SLC33A2, ATRX, ARID3A, CBLB, NOP10, ROBO2, LYL1, TOP1, THSD7A, RNF170, NMUR1, MAPK8IP2, MDM4, MEN1, MGAM, ACTA2, LRRTM1, RMDN2, EXT1, FANCG, IDH2, ZFYVE26, GP1BB, FBXW7, USP29, IRF1, THRAP3, ZNF276, NOS3, LTBP4, IL6ST, SDHA, KLK2, ZNF384, STXBP2, GSK3B, GGPS1, CEP128, NQO2, NSD1, PSMB2, MYC, SETBP1, PMEL, ACKR3, TMEM200A, ERRFI1, FOXL2, CYP2C9, ZMYM3, HDAC1, WSCD2, PTPRD, HIF1A, KPRP, IKZF1, CLTC, CDK8, MLLT10, FGFR1, PCM1, SEPTIN6, EPHA3, RPTOR, ASXL1, TMPRSS2, NDE1, BRINP2, DECR1, CHD6, B4GALT3, PRDM1, FANCA, TNFRSF21, FEV, RNF6, CYP2B6, APC2, AFDN, CENPP, NYAP2, FCGR2B, MAP2K2, CDX2, TGFBR1, PIGS, PACRG, OPRD1, KDM6A, AKT2, MAX, HAVCR2, JAZF1, FBXO11, FKBP9, CPZ, FOXA1, FAT1, SRC, EP300, EPS15, GNB1, BCL11B, SMAD7, H3-3A, SLCO1B1, EVI2A, UGT1A6, NR4A3, NOTCH1, CARD11, WRAP53, RNASE3, KLF6, SLC39A7, FGF23, PIK3CG, EGFR, CDKN1A, GBA3, COL1A1, TRPS1, VEGFA, APC, JAK3, SLITRK5, GSTP1, PPP1R3A, EPHA8, SH3GL1, SLC49A4, RPL22, RHOH, LOC102724594, KLC3, SMIM40, SMARCB1, CYP1B1, RALGDS, BCOR, HDAC2, FLI1, MET, TFG, FCRL5, SPOP, ZNRF3, CDH8, FAM135B, UTY, AP3D1, MYCL, PSMD2, NDUFA13, ABI1, PTGS2, SSX2, GOLGA5, KTN1, CHD7, INSL6, RB1CC1, SNAPC3, TIAM1, TBXAS1, PRKAR1A, ST6GALNAC3, FES, LDHA, FSBP, PATZ1, PMS1, PGK2, TAX1BP1, CANT1, PDZRN3, MDM2, UGT1A1, ARAF, GSTM1, NELL2, ELOVL2, ARHGAP35, SMO, LRFN5, MFSD2B, CHURC1-FNTB, PDGFD, DOT1L, PPP2R1B, DEK, PRPF31, PMS2, CYP2A13, HOXA10-HOXA9, EYS, BCL7A, ADGRB3, PDYN, WIF1, PICALM, PIM1, ELL, ARFGEF1, TFEB, C5, CLTCL1, ERICH1, JAK2, FAM151A, UNC13D, BTG1, FANCC, PAFAH1B2, ATR, RECQL4, IGF1R, EPHA10, ITGA10, RSPO3, EPHA5, OR10Z1, MMRN2, GBP7, GATA1, CHN1, RHBDD3, TMEM213, EBF1, PPP2CB, H1-2, RAD51, RPS6KA2, PER1, FGFR4, CD79A, LZTS1, CAND1, PHB1, SETDB1, SMAD4, VHL, PLAG1, BIRC6, FNTB, PRLR, PTPRB, PRCC, PSIP1, UGT1A10, ADAMTS12, PTRH2, ERBB4, KCNA5, DDB2, NCOA1, ARID4B, CDKN2A, XPC, YWHAE, MSR1, EPHB1, STK11, GALNT17, ABL1, DHFR, SLITRK4, CASP10, VEGFD, CCDC77, RPL5, NFKBIA, GRM1, WT1, USP9X, MOG, WDR20, BRINP3, MTOR, IKBKE, NPIPB2, BAX, FLCN, CYLD

Column: IJC-157-2294-s001.xlsx-Sheet1-Unnamed_5
Genes (20): NF1, MED12, TP53, LRP1B, PTEN, GNAS, TBX3, ARID1A, MET, CDKN2A, KMT2C, KRAS, KMT2D, SMAD4, ERBB2, PBRM1, RB1, BRCA2, PIK3CA, STK11

Column: IJC-157-2294-s002.xlsx-A_Blood_as_normal-Unnamed_1
Genes (1013): XPC, ZNF521, ERCC2, PSMB5, GOLGA5, SMO, RARG, DNMT3B, RXRG, BMPR1A, JUN, GATA1, MPL, RFX5, ADAMTS12, BARD1, RPTOR, SLC6A5, RBM34, CDKN2B, EIF4A2, PIK3CD, PHOX2B, SDHB, ST6GALNAC3, CLTCL1, RAD51C, KDM6A, JAK2, B4GALT3, RUNDC3B, ITGA10, MYD88, GATA3, RPS6KA2, INSRR, FBXO11, TCF4, ASTN2, KDM5A, BCL7A, CDK12, DDX6, FRYL, CYLD, TMEM200A, SRC, TYK2, TTL, POU5F1, TNFAIP3, LTBP1, TFE3, NSD2, PHF6, EPCAM, SLITRK5, VEGFA, RAD51, CTNNB1, PALLD, NSD1, MLH1, MTX1, TRIM24, WIPF1, ELF4, SLPI, SS18L1, AGPS, HNF1A, EPO, FGFR2, TSC2, ATIC, SPECC1, FOXO4, NUP214, CRTC3, FANCG, MLH3, SS18, ADGRB3, ZFHX3, GMPS, C6orf118, ERCC1, BCL2, BCOR, EGR3, FBN2, RUNX1T1, USP9X, ABL2, LRRK2, MXI1, SNCAIP, PLCG1, ERCC4, GALNT12, LZTS1, EGFR, GRIN2B, IL2RB, SMAD4, BCL9, NEUROD4, BRCA1, LRRTM1, MCL1, TPR, SOX17, PELI2, CD40LG, OGG1, TSHZ3, ARID1B, DAXX, SARDH, PPP2R1B, SEPTIN6, IL6ST, KNL1, BLM, U2AF1, ERBB3, PRKN, COL1A1, MECOM, IGF2, OMG, INPP4B, TRPS1, FGFR4, HACD1, EPHB2, YES1, ZMYM3, PIK3CB, PSMB1, PRKAR1A, EXT2, TERT, FEV, EPHB1, MLLT1, AR, PSIP1, ROBO2, OMD, MITF, SPRY2, ARID4A, BUB1B, TOP2A, FOXA3, LAMA1, PDYN, ABCG2, CDKN1A, SMAD3, RALYL, RAP1GDS1, SLC31A1, FANCD2, SMARCA4, SFPQ, REST, GRIA2, DSCAM, TFG, EML4, ACVR1B, TBL1XR1, SIN3A, NACA, TCL1A, TCF3, NUTM2B, RALGDS, FSBP, PAX7, SETD2, LTBP2, FH, STX11, PMS1, FOXE1, FUS, CARM1, ZRSR2, EPHA6, HOXD13, TNFRSF14, GUCY1A2, ETV1, ROS1, ZMYM2, AKT3, BCL11A, RBM15, DDR2, ATRX, ZC3H12A, RAF1, RAD51B, EYS, SPTA1, NUTM2A, KLHL31, PPP2R1A, SETBP1, SDHA, TOP1, NOL4, H3-5, CDC42, PLCG2, BIVM, GSTM1, LCK, MED13, EP400, RAD51D, PBRM1, FGFR1, BIVM-ERCC5, CDH12, ACSL6, RSPO1, LMO2, GPC3, CDX2, CLTC, OLIG2, HIPK2, NMUR1, SPEN, DEK, KTN1, BCL11B, IGF1R, CD74, TNK2, RXRA, ABCC3, CACNA1E, KCNB2, KRAS, SF3B1, NKX2-1, CDH11, PRF1, MARCHF9, FANCA, EXT1, RAD54L, RSPO3, NONO, BRINP3, IL21R, CHEK1, CYP2D6, NIN, IGF2R, PRRX1, AVPR1A, PIK3C3, TSC1, TAL2, CREB3L1, DDX10, FLCN, AFF4, LRRFIP2, ARID2, NTHL1, IL1RN, ACSL3, ESR1, CDK2AP2, PML, DCSTAMP, EHBP1, TP73, DICER1, FOXA1, CYP2B6, MYCL, CCND2, FSTL5, CARD11, HIF1A, SHOC2, MYB, PHB1, MAPK1, GNAQ, PRPF31, SRGAP3, CDK4, HLF, HOXC13, PPP1R13L, EPHA10, MAML2, GTPBP2, NLRP3, MAFB, SLC30A4, DCAF4L2, CBL, TGFBR2, SLITRK1, FLT1, ELL, JAZF1, IGFBP3, BRD4, BRD3, CIC, HSD3B2, HCRTR2, NR0B1, RECQL4, CNTNAP2, AIP, GALNT3, FOXC1, RICTOR, NF1, FHIT, FLT4, HABP2, BIRC6, POLE, MSI2, IL2RG, STK11, PTGS2, MLF1, ARID3B, ZNF668, SSX1, NPAP1, ABCC5, RAD21, NCOA1, CCNE1, CERK, APC, RPL22, PER1, SPRED1, CBLC, IL7R, DDX5, SMC1A, FSTL3, RET, MTUS2, CYP2A7, SOCS1, NR4A3, LAMA2, TAL1, GSK3B, AMER1, KDM5C, MYH9, CIITA, TFPT, STAT3, DDR1, TPM4, PRG4, TLX1, AKT1, KCNA5, FBXW7, BRCA2, FANCF, FAM20A, JAK1, ZNF331, CANT1, ITK, RPS6KB1, CDA, MAD1L1, NXPH4, SDHAF2, ZMYND10, PDPK1, CD79A, PATZ1, PARP2, SOX9, TRIP11, NFKBIA, LPP, ERBB4, IL2RA, FIP1L1, ACVR2A, CREB3L2, NBN, RHEB, CPZ, ELK4, EPHB4, DNMT3A, ZIC4, TPM3, TSHZ2, BAP1, FOS, THSD7A, RPAP2, CARS1, DMD, PLCB1, GRIN3B, MAF, PRKCA, RNF207, PAK5, RIN3, TRIM32, ELAC1, HTR2C, ERCC3, KLK2, BPIFB4, ETV4, NTRK3, DGKZ, VHL, TPO, GATA2, CDH8, GPC4, MYT1L, RMI2, GJA8, DNMT1, GNAS, PTEN, FGFR3, FGF23, KCNJ3, DNTTIP1, EWSR1, REL, NPM1, VPS52, HNRNPA2B1, SLC49A4, WIF1, EPHB6, FBXL7, HTR1A, NDUFA3, DDX3X, ARID3A, FLNC, EP300, NELL2, TFRC, CBLB, POU2AF1, MAP7D3, FCRL5, PIK3CG, STIL, TRIM58, GPR101, ASPSCR1, ING1, PLPPR4, CTNNA1, CREBBP, EBF1, CYP2A13, SLC22A2, DGKB, MED12, ASTN1, KEAP1, MAPK3, FKBP9, DCAF12L1, BCHE, PTK2B, NCBP1, PCSK7, OPTN, PDSS1, RPN1, PDXDC1, CSF1R, PCNA, SP1, NR3C1, PDGFRB, SOS1, ARNT, DSC3, CEBPA, SLCO1B1, KMT2C, MDM2, CD82, RAB35, UNC13D, CDKN2D, RASSF1, RB1CC1, RUNX1, ZIC1, LCP1, XRCC3, IFNG, EPHA5, BIRC3, MAP3K8, CDC73, MOG, UGT1A10, RANBP17, SOX2, ANAPC5, MSN, LASP1, ADAMTS16, DOCK3, PSMD2, HMMR, EPS15, POLR1G, IDH2, PLAG1, CRMP1, PAX2, HEY1, IRF4, EZH2, TIAM1, CCND1, FAM151A, HDAC1, HSD17B3, THBS1, TRRAP, SLC33A2, DIS3L2, MLLT3, NSD3, CDKN2A, BCL3, KALRN, MAP2, CCNB1IP1, MLLT6, PRCC, CRKL, CEP43, H1-2, FANCE, SUFU, TMPRSS2, MN1, ZBTB16, PCM1, EPHA3, ERRFI1, THRAP3, ADCY9, ERG, KDSR, KMT2D, DLGAP2, FOXO3, UGT3A2, GAB1, AGAP2, ACTN2, TMEM127, BCL10, VEZF1, H4C9, GRB2, HCN1, FANCC, DOT1L, HERPUD1, CAMK1, FOXA2, XPA, HDAC2, CHEK2, PGAP3, MRTFA, BRIP1, TIMM8B, SLC34A2, PICALM, CDH18, SSX4, CNTN5, DPYD, FOXL2, TLX3, KIF17, EPHA8, PREX1, PRKCZ, NTRK1, CPXCR1, HDAC4, NFE2L2, PARP1, NCOA2, MAPK8IP2, ZNF384, NYAP2, WSCD2, TCEA1, POLD1, GLMN, PDGFA, PAX3, DCC, ABCC2, CHN1, MAX, SYK, ELN, WRN, PSMD1, CTNND2, SKP2, GPR139, DDI1, LIFR, ARHGAP35, DIRAS3, CHRM2, OPRD1, KMT2A, POLQ, EGF, FCRL4, KLF6, GBA3, NQO2, BRAF, BAX, ZNF276, ANGPTL7, SLITRK4, NOTCH1, RFC4, CDH1, BCR, FES, MTOR, FLI1, DGKI, SV2A, IDH1, PSMB2, KCNC2, POU6F2, LRFN5, RNF139, HECW1, ETV6, ASXL1, SDHC, CSMD1, ARAF, AURKA, PTPRD, LTBP3, KIF1B, MSH6, RNF43, PHACTR1, HOXC11, CAND1, MAP2K2, PIK3R1, SEPTIN5, IRS1, HSP90AA1, CYP2C19, TCF7L2, EVI2B, GRM8, PTPN11, ELOVL2, PDZRN3, C6, TGFBR1, LRRC7, RNASEL, SMAD2, MAP2K1, GBP7, VPS13B, CHD6, SLC22A1, NUP98, NCKIPSD, KRT17, PPARG, GALNT17, NCOR1, CDK7, GP1BB, PKHD1L1, NLGN4X, PGR, ARFGEF1, CYP2A6, MRE11, CDH6, PIK3R5, CHD5, TET2, APC2, KIAA1549, ERCC5, RPS6KA1, ABI1, RABEP1, ZFPM2, SDCCAG8, XPO1, CD44, TCF12, KDR, H3-3A, SBDS, CAV1, CA10, CYP2C9, GRM5, ALK, GNA11, STAG2, CDK6, MSH3, CASP8, KAT2B, ITSN1, GARIN3, CSNK1G2, PTK2, SHH, SRGAP1, GPHN, RASA1, MYH11, PRKDC, CBFA2T3, KIF19, FNBP1, LTBP4, RARB, PIGS, RHOH, PBX2, ESR2, RB1, PCBP1, AFDN, MTCP1, AKT2, PRDM16, MC1R, PALB2, AXIN1, TSHR, MINPP1, PBX1, GRIK3, AKAP9, SMARCB1, SNX29, TAGLN, BIRC5, MAPK8IP1, ELAC2, WT1, PPP2R2B, LRP1B, CTCF, HSP90AB1, KRT16, PTPRB, KCTD8, RNASE3, POM121L12, UGT1A1, ZSCAN1, TP63, GRM1, ETV5, PRLR, TSG101, MEN1, USP29, KIT, CNBP, FUBP1, FOXO1, PIM1, PIK3R2, SLC18A3, PAX6, NDRG1, MALT1, LAMP1, ARHGEF12, FOXG1, DDB2, ARID1A, SEMA5B, PPARGC1A, HOXA13, TNFRSF21, NOS2, TLR4, HMGA2, MYCN, IKZF1, MET, NAV3, BRINP2, ERCC6, TEK, SMAD7, TET1, NOTCH3, CYP19A1, SLC67A1, NFKB2, SOCS2, ATF1, PLK1, SEPTIN9, ABCA1, SPOP, NF2, CRACD, HMGA1, TAF1, ABCC6, NOTCH4, STAT1, TRIM27, SLC39A12, CASP10, ATR, MST1R, ERC1, AJUBA, TFEB, RAD50, RRM1, MNX1, INSR, TENT5C, NUMA1, LRP5, RDH12, TBXT, RXRB, FN1, KPRP, SETDB1, PDGFRL, MLLT10, CNTRL, HTR1E, HIP1, MSMB, PDGFB, LRRTM4, PAX8, NDUFA13, LYL1, STXBP2, RSPO2, HOOK3, RARA, IKBKE, AFF3, AXIN2, SDHD, PMS2, SHC1, SLC45A3, CBFB, HS3ST4, CSMD3, IFI16, TP53, RAD54B, ZNRF3, SF3B2, CCND3, TRHDE, FOXP1, FOLR1, NTRK2, FKBP1B, MYH7, INSL3, MSR1, SUZ12, MYC, RNF6, DLEC1, HGF, NFIB, MUTYH, CHD7, ELF3, NUTM1, WDR36, NCOA4, MSH2, FLT3, FAM135B, TNN, CYBB, PGK2, PTCH2, SMC3, KAT6B, JAK3, BCL6, TNFRSF10B, PPM1D, SLC8A1, FHL1, SH3GL1, P2RY10, PPP1R3A, ARHGAP26, KL, DCLK1, HOXA11, GNB1, ERBB2, PAFAH1B2, PRDM1, LDHA, GSX1, CYP2D7, NCAM1, CDH9, NOS3, MAP2K4, ARID4B, PIK3CA, LMO1, E2F1, CYP1B1, EGFLAM, CDK8, NRAS, NRXN1, MKRN3, AFF1, DCAF12L2, PDGFRA, SCYL1, GSTP1, PTCH1, TNR, NFE2L3, EIF2AK1, PCDH15, MMP16, WAS, TBX3, PRX, ARID5A, ABL1, CLP1, NOTCH2, TAF15, ATM, ABCB1, LTK, FCGR2B, CUL4B, PDCD1LG2, TRIM33, MAP3K1, HOXD11, KAT6A, ALDH2, CRTC1, HNF1B, CREB1, PAX5, HS3ST5, ARID5B

Column: IJC-157-2294-s002.xlsx-B_Tissue_as_normal-Unnamed_1
Genes (770): TMPRSS2, CARS1, LTBP1, ARHGEF12, GNAQ, VEGFD, FANCE, ANAPC5, SRGAP1, SEMA5B, FLT1, CDH6, LCK, GRM8, PIK3CD, SOS1, ERCC3, EPHB6, LRP5, RECQL4, ACVR2A, TEK, LRRC7, CNTNAP2, ESR2, UNC13D, ELK4, CCDC6, TAL2, SETBP1, PAK5, GSK3B, VEZF1, SEPTIN9, IKBKE, MRTFA, LAMA2, ELN, TOP1, GRIA2, ESR1, FOXG1, ASXL1, FES, FANCA, ARHGAP35, SDHD, MAPK8IP2, DIS3L2, RAD51B, DCAF12L2, EML4, RASA1, ELOVL2, FOXP1, MSH6, NBN, FIP1L1, SF3B1, NOTCH4, BCL6, EPS15, PCBP1, PSMD1, PRDM1, UGT3A2, DOT1L, BCL10, CD82, TRRAP, PBX1, SMAD4, PDGFRB, SLC8A1, FCRL5, CLTCL1, ATIC, NCOR1, IDH1, TCF7L2, ACSL3, DMD, ERCC6, MLH3, GRM1, PER1, MAPK8IP1, HOXC11, SPECC1, PTK2B, CNTN5, FOXL2, NOTCH1, MAML2, PTCH2, CBL, LRP1B, BCL9, CD44, ST6GALNAC3, EPHA10, KCNB2, NACA, ARID5B, CSMD3, PIK3CA, TNFRSF21, BLM, DDX3X, CDH12, ELF4, LAMA1, ABL2, ERCC2, CYP2C19, KCNA5, FLNC, EPHA5, FRYL, OPTN, KTN1, CERK, RUNX1, LIFR, HIP1, ABCG2, FBXW7, NPAP1, MAD1L1, TRIM24, PDPK1, CYP2D6, COL1A1, LPAR6, PPARGC1A, POU5F1, OPRD1, SMAD2, ERCC4, GALNT12, KRT17, NF1, ZFPM2, RBM15, NEUROD4, TBXT, MSH2, NDRG1, IRF4, HCRTR2, SEPTIN6, ARID3B, PTPRD, SNCAIP, CYP19A1, BRD2, CYBB, CCND1, GOLGA5, DCSTAMP, MXI1, GRIN3B, MSR1, SH3GL1, FOXO3, JAK2, KDSR, RARG, ETV1, CDH1, PRLR, MAP7D3, CAND1, CHN1, RPS6KB1, ABCC5, NTRK1, SMC3, DDX5, GRIK3, CD79B, NCKIPSD, FLT4, CYLD, ELF3, RAB35, SETD2, GRIN2B, KMT2C, PLCG2, CDK6, SLC22A1, PDXDC1, GPR139, ACSL6, PIK3R1, PLAG1, NIN, SOX2, BAP1, ZNRF3, PSMD2, TNFAIP3, PCNA, FBXL7, ARID1A, DLEC1, EPHA8, RPS6KA2, STAT3, ATR, WSCD2, EPHA3, TNN, ERBB3, TFRC, APC2, PIK3C3, DNMT3A, NFIB, CDC73, H3-3A, KMT2D, ABCC3, NRXN1, THBS1, CREB3L2, AIP, MET, RARB, SLC34A2, ANGPTL7, ATRX, SYK, YES1, VPS52, CDK4, MDM2, NCOA1, SS18L1, ARNT, NKX2-1, BCL11A, TTL, FBXO11, BRCA1, ACVR1B, ADAMTS16, TNK2, ASPSCR1, CHEK1, VEGFA, PAX3, ACTN2, THSD7A, DSCAM, USP9X, MLH1, EPCAM, RXRA, STAG2, ARID4B, DPYD, C6, HNF1B, SPOP, HABP2, PHB1, PRKDC, EXT2, NF2, ASTN1, WDR36, MYT1L, PML, DOCK3, ARID1B, CHCHD7, CREBBP, PATZ1, THRAP3, MN1, FGFR3, MYH7, CDK12, PLCB1, HDAC2, XPO1, FGFR1, APC, LASP1, RANBP17, TERT, BAX, GLMN, NOS3, REL, ADAMTS12, ZRSR2, RPN1, BIVM-ERCC5, PRDM16, HOXA11, ARID5A, GBP7, DICER1, BCL3, CYP2D7, UGT1A1, SEPTIN5, PCM1, TSC2, RAD50, ARFGEF1, DCAF12L1, KCNC2, KPRP, POLR1G, INSR, BRAF, BRD4, SLC49A4, SLCO1B1, GRM5, LZTS1, AFF4, TRIP11, AFF3, KALRN, TFEB, ERC1, CYP2A7, TCEA1, PLK1, UGT1A10, ERG, HS3ST4, TP53, ITK, PGK2, GATA2, ZNF668, LTBP2, CREB3L1, MYH9, DDR1, MC1R, TBX3, SHH, TRIM33, FAM135B, SLC45A3, TPR, HIPK2, POU6F2, ERRFI1, FGFR2, NELL2, EHBP1, FSTL5, PPP2R1B, PARP2, CCNE1, FOXO1, POLE, EPHB4, CDX2, TRPS1, BIRC6, TRHDE, TIAM1, PTPN11, NFKB2, PPP1R3A, JAZF1, MED13, RSPO3, SSX1, TYK2, CD40LG, TGFBR2, TAF15, SF3B2, B4GALT3, SP1, IKZF1, DDR2, STX11, PPARG, SV2A, AXIN1, TPO, ABCC2, PLCG1, RALGDS, EPHA6, NUTM1, TNFRSF10B, SARDH, PIK3CB, CEBPA, PTK2, CASP8, DNMT1, ADCY9, ZIC1, IL21R, PRKN, MAPK3, XPC, MTOR, ROS1, WRN, NQO2, EP400, SS18, REST, PPP2R1A, LTBP4, SRGAP3, LTK, ALK, FNBP1, PCSK7, HTR1A, DGKZ, RAD51D, ARID4A, IL1B, FN1, RIN3, FH, SMAD3, TCF3, BRCA2, ZNF521, MSN, PCDH15, RNASEL, KIF19, JUN, IL2RB, KAT6A, CACNA1E, FUBP1, BCL11B, ARAF, MAP2K2, RET, ABI1, DDX10, SLC31A1, SHC1, GNA11, GALNT3, KMT2A, RPL22, CTNNA1, KDM5C, NSD1, HGF, OLIG2, FANCG, ARID2, HSP90AA1, CTNND2, PAX2, MAP3K1, MDM4, BCOR, EP300, NR3C1, ADGRB3, MSH3, IL1RN, TPM4, PBRM1, SOX17, HNRNPA2B1, PICALM, TSHR, DSC3, ABCA1, AR, CYP1B1, HSP90AB1, NCAM1, FOXA1, TP63, CYP2C9, PARP1, STK11, PALB2, NUTM2B, PIK3R2, SLITRK4, KDM5A, EPHB2, MAF, NUP214, BCHE, TET1, FCGR2B, SMC1A, FLI1, PALLD, TNFRSF14, HOXD11, MEN1, RUNX1T1, BRINP2, CSF1R, FLCN, NOTCH2, ZMYM2, TET2, STIL, DDI1, NOTCH3, NSD2, FAM151A, NMUR1, GPHN, DAXX, TRIM58, TAL1, PHOX2B, BRINP3, CEP43, TFE3, DEK, BTG1, RAD54L, SDHA, NLGN4X, PREX1, POLD1, CBLC, FAM20A, SMAD7, NR4A3, PAX5, CASP10, SETDB1, ZC3H12A, CRACD, SMARCA4, MLLT6, AGAP2, NLRP3, DCLK1, TLR4, ERBB4, CARD11, RNF139, DGKB, PIK3CG, CYP2B6, SLC6A5, MLLT10, NONO, CHD6, VPS13B, FOXE1, RXRG, NCOA2, KIF1B, CDKN2D, EGFLAM, TNR, JAK3, ARHGAP26, AKAP9, FKBP1B, SUFU, CDH8, GPC3, HDAC4, ERCC5, PMS2, CTCF, GNB1, E2F1, TAF1, HNF1A, MTUS2, LDHA, DNTTIP1, CIC, CDK2, PRX, CRTC1, PIGS, ITGA10, MED12, KEAP1, AURKA, CDH11, HECW1, LCP1, BUB1B, PRKCA, TCF12, BIRC3, MLF1, NUMA1, BPIFB4, PKHD1L1, NPM1, DCC, LRRTM4, SRC, RB1CC1, MYC, ABCB1, ETV5, MLLT1, AMER1, DCAF4L2, SFPQ, MAP2K1, MLLT3, RNF43, RXRB, NOL4, EBF1, RFX5, CANT1, KNL1, KIT, ING1, RICTOR, SLC67A1, NYAP2, TMEM200A, ALDH2, NR0B1, LTBP3, ARID3A, PAX8, CSMD1, NTRK3, MYH11, NUP98, INPP4B, U2AF1, KIF17, NAV3, TGFBR1, FKBP9, ZMYM3, EYS, CRTC3, SDHC, MUTYH, LRRK2, NUTM2A, TSG101, BRD3, GAB1, RAD54B, CUL4B, TLX1, KAT2B, TLX3, PIK3R5, TCL1A, EGR3, GPR101, PRF1, BRIP1, JAK1, PGR, WIPF1, TRIM27, ZIC4, GMPS, ROBO2, IGF1R, EXT1, SIN3A, NOS2, AFDN, DGKI, RABEP1, SLITRK5, GOPC, CSNK1G2, INSL3, MITF, LRFN5, KAT6B, CHD5, POLQ, DNMT3B, RPTOR, IRF1, BCR, FBN2, KDM6A, ATM, RALYL, ZNF384, ERBB2, TCF4, SPRED1, FGFR4, SOX9, SPEN, PSIP1, BCL2, FUS, EWSR1, EGFR, NSD3, IGF2R, H4C9, MKRN3, PMS1, TSC1, DLGAP2, PTEN, SUZ12, CD79A, RNF6, IRS1, IDH2, CDA, TSHZ3, NTHL1, WAS, NRAS, MMP16, LAMP1, SHOC2, MAP2, KIAA1549, LRRTM1, PTPRB, PTCH1, GJA8, SPTA1, FANCD2, LPP, EGF, RPS6KA1, PRCC, MNX1, CNTRL, KL, AKT3, AFF1, CIITA, PDGFRL, CTNNB1, CHD7, ITSN1, TPM3, MECOM, GNAS, CARM1, PAX6, RDH12, CDH18, ZFHX3, CBLB, ABCC6, HCN1, ASTN2, HTR2C
